Source: Rummagene, which extracts columns of genes from supplementary tables. Genes are given as human symbols even where the study used another organism, and not in the table's order.

Genes (78): ROBO2, KDM6A, NPHP1, TMEM218, EYA1, NRIP1, DYNC2H1, CCBE1, LRIG2, TMEM260, BBS1, IGF1R, NSD1, FOXC1, IFT52, BBS7, RET, SIX4, FGFR2, CRKL, UBA2, TMCO1, AGTR1, ALMS1, DSTYK, KIF14, KAT6B, SALL4, ARL6, SLCO5A1, FOXP1, TFAP2A, WDR19, SDCCAG8, TCTN2, FREM2, BBS9, FRAS1, SIX2, NPHS2, VANGL1, SLIT2, PBX1, CDC5L, RBM8A, ITGA8, FGF10, ESCO2, WT1, AFF3, SOX9, IQCB1, TCTN3, MBTPS2, TMEM67, ERCC6, IFT74, TRIM32, WNT5A, PSMD12, PKD2, GDNF, NIPBL, BRAF, CHRM3, NOTCH2, SEMA3A, SIX1, BBS12, SALL1, ZMYM2, BBS4, ANOS1, AGTR2, ATRX, GFRA1, FBN2, BBS10
Column: 42003_2023_5101_MOESM4_ESM.xlsx-Figure_3a-Unnamed_3; 42003_2023_5101_MOESM4_ESM.xlsx-Figure_3b-CAKUT_gene_Symbol
Caption: networks involving mRNAs and lncRNAs were constructed using human kidney developmental transcriptome data from LncExpDB**1**  Supplementary Data 1

Genes (6): LRIG2, PKD2, PBX1, CDC5L, NIPBL, NRIP1
Column: 42003_2023_5101_MOESM4_ESM.xlsx-Figure_3c-Expression_pattern
Caption: networks involving mRNAs and lncRNAs were constructed using human kidney developmental transcriptome data from LncExpDB**1**  Supplementary Data 1

Genes (16): ROBO2, SEMA3A, PKD2, NOTCH2, CDC5L, FOXC1, FOXP1, PBX1, LRIG2, CHRM3, KDM6A, FREM2, NRIP1, CRKL, NIPBL, FRAS1
Column: 42003_2023_5101_MOESM4_ESM.xlsx-Figure_4a-b_qPCR_results-Unnamed_6
Caption: networks involving mRNAs and lncRNAs were constructed using human kidney developmental transcriptome data from LncExpDB**1**  Supplementary Data 1

Genes (15): CDC5L, CRKL, NRIP1, FREM2, FOXC1, NOTCH2, PKD2, NIPBL, CHRM3, KDM6A, FRAS1, SEMA3A, ROBO2, LRIG2, PBX1
Column: 42003_2023_5101_MOESM4_ESM.xlsx-Figure_4a-b_qPCR_results-Unnamed_9
Caption: networks involving mRNAs and lncRNAs were constructed using human kidney developmental transcriptome data from LncExpDB**1**  Supplementary Data 1

Genes (14): NIPBL, SEMA3A, PKD2, FRAS1, CHRM3, CDC5L, FREM2, LRIG2, FOXC1, NOTCH2, NRIP1, ROBO2, FOXP1, PBX1
Column: 42003_2023_5101_MOESM4_ESM.xlsx-Figure_4a-b_qPCR_results-Unnamed_13
Caption: networks involving mRNAs and lncRNAs were constructed using human kidney developmental transcriptome data from LncExpDB**1**  Supplementary Data 1

Genes (65): ITGB8, PTEN, CRKL, SOX4, SGPP1, CCND1, STC1, CXCR4, RECK, CA2, ACVR2B, KDR, HIPK2, EPHA2, TBX18, HMOX1, EGR1, CYP26B1, ACVR1, SIRT6, NFE2L2, S1PR2, BMPR2, HOXA7, STAT1, PPAT, LRP2, ICAM1, ECM1, FGF2, PRKCA, AGO2, VCL, TGFBR2, JUP, GJA1, MET, E2F2, WWTR1, NPNT, GADD45A, KCNJ8, ZC3H12A, DDAH1, EPHA4, ZDHHC21, ETS1, TNS2, SMAD2, LIF, CBFB, MED1, ADGRB2, EZH2, SMAD7, CTNNB1, OSR1, PROX1, PGF, TLR3, KANK2, AQP3, VASH2, DCHS1, GLUL
Column: 42003_2023_5101_MOESM4_ESM.xlsx-Figure_4c-genes
Caption: networks involving mRNAs and lncRNAs were constructed using human kidney developmental transcriptome data from LncExpDB**1**  Supplementary Data 1

Genes (12): CDC5L, BBS4, KAT6B, BBS7, KDM6A, IFT74, NRIP1, NOTCH2, NIPBL, PSMD12, IFT52, ANOS1
Column: 42003_2023_5101_MOESM4_ESM.xlsx-Figure_5b-c-Coexpressed_CAKUT_genes
Caption: networks involving mRNAs and lncRNAs were constructed using human kidney developmental transcriptome data from LncExpDB**1**  Supplementary Data 1

Genes (172): MYOG, SALL1, SIX1, SOX9, ROBO2, EVC, ELN, B3GLCT, ARNT2, DSTYK, UBA2, EMC10, DIS3L2, COLEC10, TRAP1, GFRA1, TMEM67, PIEZO2, FGFR1, IQCB1, PKD1, DHCR7, GREB1L, LRIG2, SALL4, SMOC1, ZMYM2, CHRNA3, BBS9, KAT6B, EVC2, GPC3, SLX4, NIPBL, P4HTM, ATRX, TCTN3, MEOX1, ANOS1, TMEM218, DHODH, TNPO2, USF2, CDKN1C, FBN2, ATN1, ALMS1, FGF20, HPSE2, JAM3, TFAP2A, BMP7, GNB2, FREM1, PLVAP, MBTPS2, WDR19, FGFR2, PKHD1, GDNF, AFF3, SIX2, CANT1, CHD7, REN, CRKL, BBS4, BBS1, IFT52, TP63, DLX6, RBM8A, CAPN15, VANGL1, LMX1B, NSD1, CCBE1, INSL3, GLI3, IFT172, KMT2D, RAI1, WT1, NRIP1, FOXC1, GUCY2D, AGT, AGTR1, ARL6, WNT5A, NPHS1, SIX5, STRA6, SIX4, UBE3B, CCDC28B, WNT4, FRAS1, SOX17, IGF1R, BMP4, CFTR, KDM6A, JAG1, GATA3, CREBBP, WLS, FGF10, DPH1, IFT74, PBX1, PRODH, BBS12, TMCO1, SRCAP, PAX2, DLX5, HNF1B, SEMA3A, TBX18, SLCO5A1, SF3B2, FGFR3, BRAF, TCTN2, ARHGAP31, CHRNG, CHRM3, RECQL4, TBX1, BBS10, SRGAP1, CDC5L, OTUD5, RET, KIF14, BBS7, PUF60, DYNC2H1, MYOD1, SULF1, ACE, NADSYN1, PIGQ, UPK3A, GTF2IRD1, FAM50A, NPHP1, INPP5E, TRIM32, ITGA8, AGTR2, EYA1, LAMB2, SLIT2, NOTCH2, PSMD12, SDCCAG8, MNX1, FREM2, ZIC3, TMEM260, LRTOMT, NPHP4, NECTIN1, ERCC6, TBC1D1, PKD2, ESCO2, NPHS2, FOXP1, IL6ST
Column: 42003_2023_5101_MOESM4_ESM.xlsx-Figure_5b-c-Gene_ID; 42003_2023_5101_MOESM4_ESM.xlsx-Figure_5f-Differential_expression_analyses_DEA_results_of_172_CAKUT_genes_in_the_glomeruli_and_proximal_tubules_; 42003_2023_5101_MOESM4_ESM.xlsx-Figure_5f-Unnamed_1
Caption: networks involving mRNAs and lncRNAs were constructed using human kidney developmental transcriptome data from LncExpDB**1**  Supplementary Data 1

Genes (169): PKD2, NPHP1, WT1, UPK3A, FRAS1, TFAP2A, ATN1, CHD7, JAG1, CHRNG, KMT2D, REN, KAT6B, BBS4, CHRM3, FGF10, BMP4, RET, PIEZO2, GATA3, KDM6A, SMOC1, CDC5L, FGF20, TNPO2, NRIP1, WDR19, ALMS1, SLX4, UBE3B, SRGAP1, BBS12, TMEM218, ZMYM2, VANGL1, EVC2, NPHP4, CAPN15, TBX1, PRODH, ITGA8, EMC10, IFT172, GFRA1, WNT5A, BBS10, FREM1, SOX17, DSTYK, PAX2, TBC1D1, FOXP1, GNB2, ELN, LMX1B, KIF14, SIX5, NOTCH2, INSL3, USF2, CFTR, CCDC28B, GLI3, TMEM260, DYNC2H1, SIX4, AGT, SLCO5A1, TCTN3, TMCO1, JAM3, SALL4, LAMB2, AGTR1, SOX9, GTF2IRD1, FOXC1, BRAF, IFT52, NIPBL, GDNF, ARNT2, SALL1, FGFR1, DLX6, PSMD12, NSD1, INPP5E, IL6ST, GREB1L, DHCR7, TRIM32, FGFR3, P4HTM, MYOD1, PIGQ, ACE, TCTN2, FREM2, RAI1, ESCO2, CANT1, LRIG2, SIX2, MEOX1, SRCAP, PKD1, EYA1, BBS1, ATRX, DLX5, ERCC6, HNF1B, NECTIN1, B3GLCT, TP63, BBS7, HPSE2, DIS3L2, SEMA3A, IFT74, SF3B2, WNT4, PKHD1, UBA2, CREBBP, STRA6, TBX18, WLS, PLVAP, GPC3, GUCY2D, RBM8A, FAM50A, OTUD5, FBN2, ANOS1, DPH1, SIX1, SULF1, PBX1, ZIC3, DHODH, TRAP1, BMP7, MNX1, NPHS2, LRTOMT, COLEC10, TMEM67, AFF3, MBTPS2, PUF60, RECQL4, MYOG, SLIT2, IGF1R, ROBO2, CDKN1C, AGTR2, FGFR2, ARL6, BBS9, SDCCAG8, IQCB1, ARHGAP31, CRKL, EVC, CCBE1
Column: 42003_2023_5101_MOESM4_ESM.xlsx-Figure_5b-c-SYMBOL
Caption: networks involving mRNAs and lncRNAs were constructed using human kidney developmental transcriptome data from LncExpDB**1**  Supplementary Data 1

Genes (218): KCND3, HOXA4, PDYN, GABRA4, SLC6A5, STRIP2, GABRB2, RAB3B, B3GAT2, PCDHA5, CHRNA6, KCTD4, NDNF, SLC35F1, DBX2, ADGB, CDH7, ZIC5, TMEM132B, SHISA3, CFAP91, HMMR, KLHL14, NPHS2, C18orf63, OLFM3, AGTR2, CAPN6, CORIN, SIM1, CCDC175, ACSL6, DYNLRB2, HS3ST3A1, MARVELD2, PTPRQ, KLHL31, DCAF12L1, TEX15, GPR26, ANKFN1, KCNS1, DSC2, EYA4, ERC2, RDH10, SIX2, TBX22, TFAP2A, DCDC2, PTPN14, GDNF, GCOM1, ANKRD18B, KLRB1, HTR2B, EMCN, GABBR2, SYDE2, C4orf54, CD36, GCSAML, GABRA6, ADGRG2, VTCN1, GPX8, SLC38A4, CFAP107, GADL1, HNF4G, EVA1A, SULT1E1, NELL2, TBX3, CAP2, KCNG3, PTGDS, FUT9, MAP3K19, PCDH18, UNC13C, GRM5, CCDC198, MECOM, CHRM2, MYLK3, ZBTB18, DTNA, ELF5, DMRT3, ANKS1B, CPED1, DPPA2, SLC35F4, CREG2, FST, MMP26, MAP2, GABRP, ARHGAP28, ADAM22, HOXA10, MCTP2, DPP4, SCUBE3, OR2A7, BICC1, GJA3, SDR42E1, HTR1F, HAS2, CALHM4, DLGAP1, NEXN, EYA1, CYP2B6, NPNT, SIX1, CRYBG1, ENPEP, FREM2, CAPSL, RIMS1, DACH2, TRDN, CDHR3, HOXA9, RASSF9, GCNT4, HOXA3, CALN1, ESRP1, SSTR1, ARMC3, KLF14, SHISA2, CYP27C1, ESM1, DCSTAMP, ANO3, HCAR1, SYT16, RBM24, UGT2A3, GABRR1, HOXD10, TACR3, COL12A1, HOXD8, SBSPON, SGCA, CTCFL, CHRNA1, TGFBR3, MCIDAS, MEIOSIN, FRRS1, SYT6, LCNL1, SMPX, BEND6, C1QTNF7, VWC2L, POU3F4, UGT8, CEMIP, RAB38, FGF12, MMP12, SLC5A8, VWA2, DSP, GAD1, VAV3, CCBE1, SLC15A1, FGF7, CTNNA3, NRP1, CLDN1, TRPC3, HACD1, TOX3, CFAP43, ASB14, SEMA3D, GLRA2, PTPRO, ARHGEF33, RXFP1, TRHDE, LRRC9, ALDH1A2, MEST, HTR2A, CHN1, TPM1, WT1, NOX3, TXLNB, CCN4, MYO3B, HOXC10, SPAG17, MOXD1, SLFN13, MEIOC, OR2C3, MBNL3, C3orf80, GALNT5, PRR18, GYPA, TMEM26, FBN2, PHLDB2, PTGER4, FRRS1L
Column: 42003_2023_5101_MOESM4_ESM.xlsx-Figure_6a-Gene_ID
Caption: networks involving mRNAs and lncRNAs were constructed using human kidney developmental transcriptome data from LncExpDB**1**  Supplementary Data 1

Genes (214): GABRB2, DACH2, NRP1, DCSTAMP, EYA4, ADGB, MBNL3, FRRS1L, MECOM, ADGRG2, FBN2, GABRP, UGT2A3, KLF14, SULT1E1, SIX2, PTGDS, ERC2, MEIOC, KCNS1, RBM24, FGF12, SGCA, ADAM22, SIX1, TBX22, VAV3, KCNG3, TGFBR3, CALN1, ELF5, PRR18, FUT9, HOXC10, B3GAT2, SLC6A5, HNF4G, SBSPON, OLFM3, POU3F4, SDR42E1, GABBR2, CEMIP, SHISA2, VWA2, SLC35F4, OR2A7, AGTR2, OR2C3, MAP3K19, PHLDB2, MEST, CLDN1, GABRA4, STRIP2, TRDN, LCNL1, KLHL31, GAD1, GLRA2, ALDH1A2, DPP4, SMPX, RAB3B, SPAG17, CPED1, HCAR1, GABRA6, CFAP43, FREM2, TRHDE, ESRP1, DLGAP1, DSC2, EVA1A, NPHS2, CHN1, SLC15A1, ARHGAP28, KCTD4, PCDH18, ANKS1B, NDNF, HOXA10, ANKFN1, FST, C4orf54, CCN4, CFAP91, KCND3, RIMS1, CTCFL, EMCN, PTPRO, MMP12, UGT8, GPX8, HOXA3, GCSAML, SHISA3, CAPSL, C18orf63, CYP27C1, NELL2, GRM5, ACSL6, DCDC2, MMP26, SSTR1, WT1, EYA1, GCOM1, HTR2B, BEND6, HACD1, TRPC3, SIM1, TFAP2A, ESM1, TBX3, KLHL14, HTR1F, DBX2, SLC35F1, MARVELD2, ZIC5, PTPN14, SLFN13, TEX15, KLRB1, CFAP107, PCDHA5, FRRS1, ARHGEF33, HTR2A, DPPA2, FGF7, SYDE2, CDH7, CAPN6, ASB14, SYT16, RASSF9, UNC13C, CCBE1, HAS2, ANKRD18B, PDYN, HOXD8, HOXD10, COL12A1, PTPRQ, NPNT, LRRC9, GADL1, SLC38A4, GCNT4, GYPA, DYNLRB2, TACR3, VTCN1, VWC2L, MYO3B, SLC5A8, RAB38, GDNF, BICC1, DSP, CRYBG1, GJA3, MYLK3, CDHR3, MOXD1, TPM1, TOX3, ENPEP, TXLNB, MCIDAS, CCDC198, ZBTB18, RDH10, MCTP2, HMMR, C1QTNF7, CCDC175, CYP2B6, HOXA4, MAP2, CD36, ANO3, CHRM2, HOXA9, NOX3, GABRR1, CREG2, SYT6, GPR26, MEIOSIN, CAP2, RXFP1, DCAF12L1, PTGER4, TMEM132B, C3orf80, HS3ST3A1, CORIN, SEMA3D, NEXN, SCUBE3, DMRT3, ARMC3, CALHM4, TMEM26, GALNT5
Column: 42003_2023_5101_MOESM4_ESM.xlsx-Figure_6a-Symbol
Caption: networks involving mRNAs and lncRNAs were constructed using human kidney developmental transcriptome data from LncExpDB**1**  Supplementary Data 1

Genes (32): NSD1, FOXP1, EVC2, SRCAP, FOXC1, PUF60, NIPBL, STRA6, PKD1, RAI1, RECQL4, TBX18, SULF1, FBN2, JAG1, BRAF, ATRX, ESCO2, ZIC3, B3GLCT, CREBBP, KAT6B, CHD7, TBX1, SALL1, AFF3, NOTCH2, KDM6A, KMT2D, DHCR7, EVC, PSMD12
Column: 42003_2023_5101_MOESM4_ESM.xlsx-Figure_6d-e-Figure_6e; 42003_2023_5101_MOESM4_ESM.xlsx-Figure_6d-e-Unnamed_7; 42003_2023_5101_MOESM4_ESM.xlsx-Figure_6f-Unnamed_1
Caption: networks involving mRNAs and lncRNAs were constructed using human kidney developmental transcriptome data from LncExpDB**1**  Supplementary Data 1

Genes (31): PUF60, STRA6, EVC, SALL1, AFF3, SULF1, FOXP1, ATRX, NIPBL, JAG1, CHD7, ZIC3, CREBBP, KAT6B, RECQL4, TBX18, ESCO2, KDM6A, PSMD12, PKD1, DHCR7, FBN2, NOTCH2, NSD1, EVC2, FOXC1, BRAF, RAI1, TBX1, SRCAP, KMT2D
Column: 42003_2023_5101_MOESM4_ESM.xlsx-Figure_6f-Expression_patterns_of_CAKUT_genes_involved_in_at_least_two_developmental_disorders_n_32_in_the_developmental_kidney_hearrt_brain_and_cerebellum_
Caption: networks involving mRNAs and lncRNAs were constructed using human kidney developmental transcriptome data from LncExpDB**1**  Supplementary Data 1

Paper: PMC10352346
